Paper: PMC6514966
Source: Rummagene, which extracts columns of genes from supplementary tables. Genes are given as human symbols even where the study used another organism, and not in the table's order.

Column: ijms-20-01972.nxml--Gene_Symbol
Caption: scleraxis, tenascin C, type I collagen, decorin, lubricin, and HPRT as a reference gene (**Table 2**)  The primer sequences used for RTD-PCRCOLA1DCNPRG4SCXBTNCHPRT
Genes (5): DCN, HPRT1, PRG4, SCX, TNC
